Paper: PMC12189087
Gene lists read by software from the paper's tables and supplementary files (Rummagene). Names were converted to human gene symbols, whatever the organism studied; row order is not kept.

Column: biomedicines-13-01299.nxml-Table_1-Protein
Genes (8): LGALS9 NAMPT HSP90AB1 QSOX1 CCL22 HLA-A ICAM1 TIGAR
